Paper: PMC3039036
Gene lists read by software from the paper's tables and supplementary files (Rummagene). Names were converted to human gene symbols, whatever the organism studied; row order is not kept.

Column: v1.xml-Table_3-GeneSymbol
Genes (5): NANS SIAE SIGLEC6 ST6GAL1 ST8SIA4
